Paper: PMC6961729
Gene lists read by software from the paper's tables and supplementary files (Rummagene). Names were converted to human gene symbols, whatever the organism studied; row order is not kept.

Column: kvir-11-01-1707957.nxml--Gene
Caption: of type I IFNs, STATs and ISGs. Primers were designed using oligo6 software (Tables 2–**4**)  RT-qPCR primers sequencesOASMx1PKRSTAT1STAT2IRF8IFN-αIFN-βIBDV-VP2
Genes (5): EIF2AK2, STAT2, STAT1, IRF8, SMOC1
